Paper: PMC5328599
Gene lists read by software from the paper's tables and supplementary files (Rummagene). Names were converted to human gene symbols, whatever the organism studied; row order is not kept.

Column: ndt-13-535.nxml--Unnamed_0; ndt-13-535.nxml--Gene
Caption: quantitative RT-PCR. The expression levels of each of these five genes are shown in **Table 2**  Δ Ct values of five genesPDGFCPRNPARHGAP24SLC6A4HDAC5
Genes (5): SLC6A4, HDAC5, PRNP, ARHGAP24, PDGFC
